Paper: PMC13716829
Source: Rummagene, which extracts columns of genes from supplementary tables. Genes are given as human symbols even where the study used another organism, and not in the table's order.

Column: 41586_2026_11002_MOESM3_ESM.xlsx-Sheet2-Supplementary_table_1_-_prioritization_gene_strategy
Genes (786): A4GALT, ABI3BP, ACAN, ACE, ACE2, ACOT7, ACP5, ACTB, ACTG1, ACTN1, ACTN4, ACTR3, ACVR1B, ACY1, ADA, ADAM10, ADAM9, ADAMTSL4, ADAMTSL5, ADM, AFP, AGR2, AGRN, AGT, AHNAK, AIFM2, AK4, AKR1B10, ALDH1A3, ALDH3A1, ALDOA, ALDOB, ALDOC, ALOX5, ALYREF, AMH, AMN, ANGPTL4, ANO1, ANTXR1, ANXA1, ANXA11, ANXA13, ANXA2, ANXA3, ANXA4, AOX1, AP1S1, AP2M1, APLP2, APOA1, APOB, APOBR, APRT, AQP2, AQP5, AREG, ARF6, ARHGAP1, ARHGDIA, ARPC1B, ARPC2, ARTN, ASAH1, ASPA, ATAD2, ATIC, ATP1B1, ATP2B1, ATP6V0A1, ATP6V0A4, ATP6V0C, ATP6V0D2, ATP6V1B2, ATP8A1, AURKB, AXL, B4GALT1, B4GALT5, BAIAP2, BAIAP2L1, BASP1, BCAS1, BID, BMP2, BMP4, BPI, BPNT1, BROX, BTC, C1QBP, C8G, CACNA2D1, CALM1, CALM2, CAMP, CAP1, CAPG, CAPN1, CAPN2, CAPN5, CAPNS1, CAPZA1, CARD11, CBLC, CBLN3, CCBE1, CCK, CCL17, CCL2, CCL20, CCL26, CCL3, CCL5, CCT3, CD109, CD151, CD276, CD2AP, CD38, CD40, CD44, CD53, CD55, CD58, CD82, CD9, CDCA8, CDH13, CDH2, CDH6, CDHR2, CDHR5, CDK1, CDK13, CDSN, CEACAM1, CEACAM16, CEACAM5, CEACAM6, CEP55, CFB, CFI, CFL1, CFTR, CHAD, CHEK1, CHGA, CHMP1B, CHMP6, CHRD, CIB1, CKLF, CLCA1, CLCF1, CLDN2, CLIC1, CLIC3, CLIC5, CLIC6, CLRN3, CLU, CMBL, CNKSR2, CNN2, CNTFR, COL12A1, COL16A1, COL17A1, COL18A1, COL1A1, COL1A2, COL27A1, COL3A1, COL5A1, COL7A1, COL8A1, CORO1B, COTL1, CPE, CPNE2, CPNE5, CPNE7, CPNE8, CRABP2, CRB3, CRIM1, CRISP1, CRISP3, CRTAP, CRYM, CSF2, CSF3, CSN3, CST6, CSTA, CSTB, CTF1, CTHRC1, CTNNB1, CTNND1, CTSC, CTSE, CTSH, CTSS, CTSW, CTTN, CX3CL1, CXCL16, CXCL17, CXCL2, CXCL3, CXCL5, CYBRD1, CYSTM1, DCTD, DDAH1, DDB1, DDC, DDX11, DDX19B, DERA, DHH, DKK2, DLK1, DMKN, DPP4, DPYSL2, DPYSL3, DSCAML1, DSG2, DSG3, DST, DSTN, DUOX2, EAF1, ECM1, EDN1, EDN2, EEF1E1, EFNA5, EFNB1, EGFL6, EIF6, ENDOD1, ENO1, ENO2, ENO3, ENPP1, ENTPD2, EPB41L2, EPCAM, EPHA10, EPHX2, EPS8, EPS8L1, ERBB3, EREG, EVPL, EXTL2, EZR, F11R, F12, F5, FABP1, FABP3, FAM162A, FAM3B, FAT1, FBLN1, FBLN2, FBP2, FBXO2, FGF1, FGF18, FGFBP1, FIGNL1, FLNA, FLNB, FLRT3, FLT3LG, FMNL1, FN1, FRK, FRMD4B, FRMPD1, FSCN1, FSTL3, FURIN, FUT2, FUT3, FUT6, FUT8, FXYD3, G6PD, GALE, GALNS, GALNT3, GALNT4, GALNT7, GAPDH, GAST, GC, GCNT1, GCNT3, GDA, GDPD3, GEMIN4, GFPT1, GHRL, GIP, GIPC1, GIPC2, GKN1, GKN2, GLRX, GLTP, GNA13, GNAI2, GNB1, GNG12, GOLM1, GPA33, GPC1, GPD1, GPRC5A, GPX2, GPX4, GREM1, GSDMD, GSN, GSR, GSS, GSTCD, GSTO1, GUCA2A, GUCA2B, HBEGF, HDGF, HILPDA, HMGB1, HMGB2, HMOX1, HNMT, HNRNPA1, HNRNPD, HPSE, HPX, HSD17B12, HSP90AA1, HSP90AB1, HSPA6, HSPB1, HSPG2, HSPH1, IDH1, IFT172, IGFBP4, IGLL5, IGSF8, IHH, IL18, IL1A, IL1B, IL1RN, IL2, IL23A, IL24, IL33, IL34, IL4R, IL5RA, IMPA1, INHA, INHBA, IQGAP1, IQGAP2, IRF6, ITGA3, ITGAV, ITGB1, ITGB3, ITGB4, ITGB5, ITGB6, ITGB8, IVL, JUP, KAZALD1, KIF23, KLK6, KLK7, KLK8, KPNA4, KRT13, KRT14, KRT15, KRT18, KRT19, KRT6A, KRT7, KRT79, LAD1, LAMA3, LAMA5, LAMB1, LAMB3, LAMC2, LASP1, LAT2, LBP, LCN2, LDHA, LDLR, LEFTY1, LGALS3, LGALS4, LGI4, LGMN, LIF, LIPA, LIPG, LIPH, LMNA, LOXL2, LOXL4, LRG1, LRIG3, LRRC26, LTBP1, LTBP2, LTF, LY96, LYPD3, LYZ, MAOB, MARCKSL1, MAT2B, MDGA1, MGAT4A, MGAT5, MGST3, MINK1, MLPH, MMP1, MMP10, MMP11, MMP13, MMP14, MMP23B, MMP28, MMP3, MMP7, MOB1A, MOB1B, MOV10, MSLN, MSN, MTAP, MTMR11, MTPN, MUC16, MUC4, MVP, MYADM, MYH14, MYH9, MYL12A, MYL12B, MYO1D, MYO5A, MYO5B, MYO6, MYO7B, MYOF, NAAA, NAPEPLD, NBL1, NCCRP1, NCS1, NDP, NDRG1, NEB, NPC1, NPC2, NPNT, NPY, NRAS, NRG1, NRG3, NT5E, NTN4, NUBP1, NUDT1, NUTF2, OAS3, ODAM, OLR1, PABPC1, PAFAH1B3, PARD6B, PARP4, PCLO, PCOLCE2, PCSK1N, PCSK5, PCSK9, PDCD10, PDGFB, PDLIM2, PDXK, PDZD7, PDZK1IP1, PEX1, PFDN2, PFKL, PFKP, PFN1, PGC, PGD, PGF, PGK1, PGLYRP1, PGM1, PGM2, PHB2, PHLDA3, PI3, PIGR, PIK3IP1, PILRA, PITPNA, PKLR, PKM, PKP1, PLA2G7, PLAT, PLAU, PLAUR, PLCG2, PLEC, PLEKHA7, PLLP, PLP2, PLS1, PLSCR1, PLXNB2, PODNL1, PPBP, PPFIA3, PPFIBP2, PPIL1, PPL, PPP1R13L, PPY, PRDX1, PRDX2, PRKAR2B, PRKCA, PROC, PROCR, PROM1, PROS1, PSAPL1, PSCA, PSMD1, PTGIS, PTGR1, PTGS1, PTHLH, PTMA, PTPRD, PTPRR, PTPRS, PTTG1IP, PXDN, PYGB, PYY, PZP, RAB15, RAB21, RAB25, RAB27B, RAB3B, RAB8B, RAC1, RAC3, RACGAP1, RAN, RAP1GDS1, RAP2B, RAP2C, RASSF9, RBBP8NL, RBP4, RELL2, RELT, RENBP, RHOC, RHOF, RNASE4, RND3, RRAS, RRM1, RTN4RL2, RUSC2, RUVBL1, RUVBL2, S100A10, S100A11, S100A13, S100A14, S100A4, S100A6, S100A8, S100A9, S100B, S100P, SCEL, SCGB1A1, SCIN, SCNN1A, SDC1, SDC4, SDCBP2, SDK1, SEC14L2, SEMA3A, SEMA3C, SEMA3E, SEMA3F, SEMA4A, SEMA4B, SEMA4F, SEMA4G, SERBP1, SERINC2, SERPINA1, SERPINB2, SERPINB5, SERPINB7, SERPINB8, SERPINB9, SERPIND1, SERPINE1, SERPINF2, SERPINH1, SEZ6, SFN, SFT2D2, SFTPD, SH3BGRL2, SH3BGRL3, SH3GLB1, SHH, SHMT1, SLC12A2, SLC13A2, SLC16A1, SLC1A1, SLC20A2, SLC26A2, SLC26A9, SLC2A1, SLC2A5, SLC39A4, SLC44A2, SLC44A4, SLC4A4, SLC5A1, SLC5A9, SLC9A1, SLIT1, SLIT2, SLK, SLPI, SLURP1, SMARCA4, SMPDL3B, SMS, SMURF1, SNX9, SORD, SPG11, SPINK13, SPINK2, SPINK5, SPP1, SPRR3, SPTBN1, SPTBN2, SRC, SRI, SSH2, ST3GAL1, ST3GAL6, ST6GAL1, STOM, STX3, SULF2, SULT1C2, SULT2B1, SZT2, TAC1, TACSTD2, TAGLN2, TFF1, TFF2, TFF3, TGFA, TGFB1, TGFB2, TGM1, THPO, THSD4, TIAM2, TIMP1, TINAG, TINAGL1, TIRAP, TKT, TMBIM1, TMC4, TMC5, TMC6, TMC8, TMPRSS13, TMPRSS2, TNC, TNF, TNFAIP2, TNFAIP3, TNFRSF11B, TNFRSF1A, TNFRSF9, TNFSF15, TNFSF9, TNIK, TPI1, TPM3, TPM4, TPMT, TSKU, TSPAN1, TSPAN15, TSPAN8, TSPO, TTYH3, TUBB3, TUBGCP6, TXNRD1, UBE2L3, UBE2M, UCHL1, UCN, UGDH, UPK1A, UPK1B, USP14, USPL1, UTS2, UXS1, VASP, VCAM1, VCAN, VCL, VEGFC, VGF, VIL1, VIM, VLDLR, VPS37B, WASL, WDR1, WFDC2, WNT10A, WNT16, WNT5A, WNT7A, WNT7B, XDH, YWHAG, YWHAH, YWHAQ, ZDHHC15, ZG16B

Column: 41586_2026_11002_MOESM4_ESM.xlsx-Sheet1-Supplementary_table_2_-_Human_scRNA-seq_analysis
Genes (421): ABCA12, ACTBL2, ADAMTS14, ADAMTS9, ADAMTSL4, ADGRA3, ADGRF1, ADGRF4, ADPRH, AIF1L, AJUBA, AK8, AKAP12, ALDH1A3, ALPG, ALPK3, ALPP, AMOTL1, AMOTL2, ANKRD1, ANOS1, ANXA1, ANXA3, ANXA6, ANXA8, ANXA8L1, ANXA9, APCDD1L, APOBEC3B, AREG, ARHGAP23, ARHGEF37, ARMC3, ARRDC2, ASS1, BAAT, BACH2, BAMBI, BCAT1, BICC1, BICDL2, BIRC7, BMP1, BPGM, BTBD6, C15orf62, C19orf47, C1orf116, C5orf46, C6orf15, C7orf57, CALHM3, CAMK1D, CASTOR2, CAV2, CAVIN1, CAVIN4, CBX6, CCL2, CCN1, CCN2, CCN3, CD9, CDA, CDH2, CDK5R1, CDKN1C, CDSN, CERCAM, CFAP126, CFAP276, CFAP45, CHAC1, CIMAP3, CIMIP1, CLCN4, CLDN1, CLDN16, CLDN23, CLDN4, CLDN6, CLDN7, CLDN9, CLIC5, CLIP4, CLTRN, COL22A1, COXFA4L3, CPAMD8, CPPED1, CPTP, CRABP2, CRCT1, CRPPA, CRYBG2, CSF2, CSPG4, CST6, CTXN1, CX3CL1, CXCL1, CXCL11, CXCL16, CXCL3, CXCL5, CXCL6, CXCL8, CXCR3, CYP1B1, CYP4B1, CYSRT1, DAPP1, DENND2C, DKK1, DMC1, DPYSL3, DSC3, DSE, DUSP14, DUSP5, ECM1, EDN1, EMILIN2, EMP1, EREG, EVA1B, F3, FAM171B, FAM227A, FBN2, FGF19, FGFBP1, FGR, FLNA, FLNC, FOLR1, FOXJ1, FST, FSTL1, FSTL3, GABBR2, GBP6, GJB3, GJB4, GJB5, GLIS2, GNA15, GPC1, GPR137, GPR143, GPR161, GPR176, GPR37L1, GPR87, GPRIN1, GPRIN2, GRAMD2B, GRHL3, GSDME, GUCA2B, HAPLN3, HAS2, HDAC9, HES2, HES4, HLA-G, HMCN2, HMOX1, HOPX, HSD11B1, HSPB8, HVCN1, ICAM1, ICAM4, IDO1, IFNLR1, IGFL1, IL11, IL1A, IL1RN, IL23A, IL32, IL34, IL4I1, INHBA, INHBB, INSC, ITGB8, ITGBL1, JUP, KCNS1, KDF1, KDR, KIF3C, KISS1, KLC3, KLHDC7B, KLHL5, KLK10, KLK7, KPNA7, KRT13, KRT14, KRT17, KRT23, KRT7, KRT80, KRT81, KRTAP2-3, L1CAM, LAMA4, LAMC2, LAYN, LBH, LGALS7, LMTK3, LRATD2, LRRC46, LTB, LURAP1L, LY6G6C, LY96, LYPD2, MAB21L4, MACC1, MACROD2, MAL2, MALL, MAP2, MAP7D2, MARCO, MB, MB21D2, MCAM, MFGE8, MGAT3, MGAT4A, MMD, MMP10, MMP24, MMP9, MTCL1, MUC16, MUC21, MUC4, MXRA8, MYL9, NAT2, NCCRP1, NCEH1, NCF2, NCS1, NECTIN2, NECTIN4, NEURL1B, NEXN, NKAIN4, NPR1, NPTXR, NT5DC2, NT5DC4, OR10H1, P3H2, PACC1, PAX9, PDGFB, PDLIM3, PDLIM4, PF4, PGBD5, PHACTR3, PHETA2, PHLDB2, PI3, PIP, PKIB, PKP1, PLAAT2, PLAAT3, PLAU, PLEKHF1, PLPP1, PLSCR3, PODXL, POU2F3, PPARD, PPL, PPP1R14C, PRAP1, PRELID3B, PRICKLE1, PRKCG, PRSS27, PTAFR, PTGES, PTGIS, PTGS2, PTN, PYGL, RAB11FIP1, RAB32, RAB42, RAB43, RAET1G, RAET1L, RASSF4, RCAN1, REEP1, RGS4, RHEX, RHOD, RHOF, RIPOR1, RND3, RNF186, RRAD, RTKN2, RTL8C, RUNX2, S100A2, S100A3, SAA1, SAA2, SAA4, SCD5, SCEL, SEMA6A, SEMA7A, SERPINB2, SERPINB7, SERPINE1, SLAMF7, SLC1A3, SLC20A2, SLC2A6, SLC43A3, SLC49A4, SLC6A9, SLCO3A1, SMCO2, SNCAIP, SNCG, SOSTDC1, SOWAHB, SOX4, SP6, SPAG1, SPINK13, SPMIP6, SPRR1A, SPRR2A, SPRR2D, SPRR3, SRPX2, STEAP4, SULT2B1, SVIL, SYCE1, TACSTD2, TAGLN, TDRD1, TEAD2, TENT5B, TGFA, TGFB2, THBS1, THEMIS2, TICAM1, TIGAR, TIMP2, TMCC3, TMEFF1, TMEM132A, TMEM158, TMEM217, TMEM45A, TMEM86A, TMPRSS13, TNF, TNFAIP6, TNFRSF11B, TNFRSF12A, TNFRSF19, TNFRSF21, TNFRSF9, TNFSF11, TNNC1, TP63, TPTE, TRABD2B, TRAF1, TREX1, TRIM16, TRIM29, TSPAN2, TTC9, TUBA1A, TUBB3, TUBB6, TULP2, UBD, ULBP2, UNC5A, UPK1B, VASN, VCAM1, VGLL1, VGLL3, VSIR, VTCN1, VWA2, WNT10A, WNT7A, WNT9A, ZBED2, ZBTB46, ZMYND10, ZNF185, ZNF365, ZPLD1, ZSWIM4

Column: 41586_2026_11002_MOESM4_ESM.xlsx-Sheet2-Supplementary_table_2_-_Human_scRNA-seq_analysis
Genes (807): A2M, A4GALT, ABCA1, ABL2, ABLIM3, ABTB3, ACKR2, ACOT7, ACTBL2, ADA, ADAM19, ADAMTS1, ADAMTS14, ADAMTS15, ADGRA3, ADGRF4, ADGRG1, ADPRHL1, ADRB2, AFF3, AGT, AIM2, AKAP12, AKT3, ALDH1A3, AMIGO2, ANGPTL2, ANGPTL4, ANKRD1, ANOS1, ANTXR1, ANXA1, ANXA6, ANXA8, ANXA8L1, APBA2, APCDD1L, APOC2, APOE, AR, ARHGAP22, ARHGAP23, ARHGAP31, ARHGAP40, ARHGAP45, ARL4C, ARSB, ASAP1, ASB9, ATAD2, ATG101, ATP5F1A, ATP8B2, ATP8B3, AXL, BASP1, BATF3, BCAR3, BCL2A1, BDNF, BEAN1, BEND6, BICC1, BICRAL, BIRC7, BMERB1, BMP6, BNC2, BNIP5, BPGM, BRD3OS, C16orf54, C18orf54, C1QA, C1QB, C1QC, C1R, C2, C5, C5AR2, C5orf46, C6orf15, CACNG4, CACNG6, CALCRL, CALD1, CALML5, CAMK1D, CAMK2N2, CAP2, CAPRIN2, CARD19, CARNMT1, CAV1, CAVIN1, CAVIN2, CAVIN3, CAVIN4, CBR3, CCDC102A, CCDC74A, CCDC74B, CCDC9B, CCL18, CCL2, CCL26, CCN1, CCN2, CCN3, CCN6, CCNJL, CCNQ, CD109, CD163, CD274, CD4, CD40, CDA, CDC42EP3, CDC45, CDCA2, CDH11, CDH2, CDH6, CDK1, CDK14, CDK5R1, CEP170, CERCAM, CFAP20DC, CFAP298, CFAP36, CFAP54, CFAP97, CFL2, CGB7, CHST11, CHST15, CHST3, CIART, CIBAR1, CKAP2L, CLCN4, CLDN14, CLDN6, CLDN9, CLEC2B, CLIP4, CLMB, CLMP, CLPSL1, CLSPN, CMTM3, CNIH3, CNN3, CNTNAP2, COL10A1, COL12A1, COL13A1, COL22A1, COL4A1, COL4A2, COL4A5, COL5A1, COL5A2, COL6A2, COL6A3, COL7A1, COL8A1, COL8A2, COLEC12, COPZ2, CPLANE1, CRCT1, CRYAB, CRYBB2, CSF1, CSF2, CSRP2, CST6, CTHRC1, CTSL, CX3CL1, CXCL11, CXCL12, CXCL6, CXCL8, CXCL9, CXCR3, CYP27C1, CYREN, CYSRT1, DBN1, DCBLD1, DCBLD2, DEGS1, DIAPH3, DIO3, DKK1, DKK3, DLC1, DLG4, DLX2, DLX3, DMAC2, DNAJC18, DNER, DOCK10, DOCK4, DPYSL3, DRAM1, DSC3, DSCC1, DSE, DTL, DTNA, DUSP7, DYSF, E2F7, EBF1, ECE1, ECE2, ECPAS, ECSCR, EDIL3, EDN2, EFEMP1, EFEMP2, ELK3, ELP1, EML1, EMP3, ENG, EPHB2, EPHB6, EREG, ESM1, ESS2, ETNK2, ETV7, F13A1, F2R, FAAP100, FADS3, FAM216A, FAM241B, FAM43A, FANCE, FAP, FBN1, FBN2, FBXO17, FBXO27, FBXO5, FCGR2A, FERMT2, FEZ1, FGF2, FGFR1, FHL1, FHL3, FHOD3, FJX1, FKBP10, FLI1, FLNA, FLRT2, FLT1, FN1, FNDC4, FOXC2, FRMD6, FSCN1, FST, FSTL1, FSTL3, G0S2, GAB3, GASK1B, GATD3, GBP1, GBP4, GBP5, GBP6, GFPT2, GJA1, GJC1, GLIPR1, GLIPR2, GLIS2, GLMP, GLT8D2, GNA15, GNG11, GNG4, GPC6, GPR143, GPR161, GPR176, GPR87, GPRIN1, GPRIN2, GPSM1, GPX7, GPX8, GSC, GSDMC, GSDME, GZF1, GZMK, HACD1, HAPLN1, HAPLN3, HAS2, HDGFL3, HEG1, HES2, HHIP, HIKESHI, HJURP, HLA-DOA, HLA-DQA1, HLA-DQB1, HLA-DRB5, HMGA2, HMMR, HMOX1, HOMER3, HPF1, HRH1, HS3ST3A1, HSF2BP, HSPB8, HTR1F, HYCC1, ICAM1, ICAM4, ID3, IDO1, IFIT3, IFITM10, IFT22, IGF2, IGF2BP1, IGFBP1, IGFBP6, IGFBP7, IGSF1, IKBIP, IL11, IL18BP, IL1A, IL33R, IL34, INHBA, INHBB, IRX3, ITGA10, ITGA5, ITGAV, ITGB3, ITGBL1, ITIH2, ITPRIP, JCAD, KCNMA1, KCNS1, KDR, KIAA1549L, KIF23, KIF3C, KIRREL1, KLF12, KLHDC7B, KLHL4, KLHL5, KMT5A, KRT13, KRT14, KRT16, KRT17, KRT5, KRT6A, KRT80, KYAT1, KYAT3, L1CAM, LAMB1, LAMC2, LARP6, LAYN, LDLRAD3, LGALS1, LGALS7, LGALS7B, LHB, LHFPL6, LIMK1, LIMS1, LIMS2, LOX, LOXL1, LOXL2, LOXL4, LPAR1, LRP12, LRRC17, LRRC4C, LRRC8C, LRRN1, LTB, LTBP1, LTBP2, LUZP2, LY96, LYPD1, MAB21L4, MAF, MAMLD1, MAP1B, MAP2, MAP3K21, MAP4K4, MAP7D2, MAPK12, MARK1, MATN3, MB, MCAM, MCUB, MEI1, MELTF, MERTK, MFAP2, MFAP5, MFGE8, MICAL2, MLLT1, MLLT11, MMD, MMP13, MMP2, MMP24, MMP9, MN1, MOCS1, MOSMO, MPDZ, MPP1, MRAS, MRC2, MRM2, MRM3, MRPL58, MS4A4A, MSANTD3, MSN, MSRB3, MT1A, MT1M, MT2A, MTCL1, MTERF1, MTLN, MVB12B, MXRA7, MXRA8, MYB, MYBL1, MYL9, MYLK, MYO5A, MYOM3, NAV1, NAV2, NAV3, NAXE, NCCRP1, NCF2, NCKAP1L, NCS1, NDC80, NDP, NDST1, NDUFAF8, NECTIN1, NEIL3, NES, NEURL1B, NEXN, NIBAN1, NID1, NKAIN4, NKX3-1, NMUR2, NNMT, NOG, NR2F1, NREP, NRG1, NRM, NRN1, NRP1, NRP2, NT5DC4, NT5E, NTNG1, NUAK1, NUF2, NUMBL, NXT1, OLFML2A, OLFML3, ORAI2, OSCAR, OXTR, P2RY2, P2RY6, P3H4, P4HA3, PAEP, PALM, PALM2AKAP2, PANX1, PAPPA, PCDH9, PCDHB2, PCDHGB5, PCNX1, PCNX2, PCNX4, PCSK1N, PDE10A, PDGFB, PDGFRA, PDGFRL, PDLIM3, PDLIM4, PDLIM7, PDZD2, PGF, PHETA1, PHF19, PHLDB1, PHLDB2, PID1, PIP4P2, PITPNM2, PKIA, PKIB, PKP1, PLA2G4C, PLAAT3, PLAAT4, PLAT, PLAU, PLEKHG2, PLEKHG5, PLEKHO1, PLOD1, PLOD2, PLSCR3, PLXDC2, PLXNA1, PLXNA4, PMAIP1, PMEPA1, PMP22, PODNL1, PODXL, POGLUT3, POPDC3, PORCN, PPP1R14A, PPP1R14C, PPP1R18, PPP2R2B, PRDM8, PRKAR2B, PROSER3, PRRX1, PRRX2, PRSS23, PRUNE2, PRXL2C, PTGER1, PTGIS, PTGS2, PTHLH, PTPA, PTX3, PUM3, QPCT, QPRT, RAB23, RAB29, RAB31, RAB32, RAB34, RAB42, RAET1G, RAET1L, RASGRF2, RASGRP1, RASSF10, RASSF4, RASSF8, RBP1, RDX, RECK, RFLNA, RFLNB, RFTN1, RFX8, RGS1, RGS17, RGS20, RGS4, RHOBTB3, RIPOR1, RNF144A, RRAD, RRM2, RTL10, RTL8C, RTN4RL2, RUNX2, RXYLT1, S100A2, S100A3, S1PR3, SAA1, SAA2, SAA4, SACK1A, SACS, SCN1B, SEC14L2, SELENON, SEMA3A, SEMA3C, SEMA5A, SEMA7A, SERPINB2, SERPIND1, SERPINE1, SERPINF2, SERPINI1, SGTB, SH2B3, SHC3, SHROOM2, SIGLEC15, SIX1, SIX2, SLAMF7, SLC14A1, SLC16A14, SLC22A3, SLC26A2, SLC26A4, SLC29A1, SLC2A3, SLC31A2, SLC35F3, SLC37A2, SLC38A5, SLC43A3, SLC6A9, SLC7A2, SLCO2A1, SLF1, SMAD7, SMAD9, SMIM10, SMIM29, SMIM3, SNAI2, SNCAIP, SNCG, SNED1, SNORC, SPACA9, SPART, SPHK1, SPIRE1, SPOCD1, SPOCK1, SPRED3, SPRY4, SPSB1, SPTBN5, SRGN, SRPX, SRPX2, ST6GALNAC6, ST8SIA4, STAB1, STC2, STMN1, STN1, STRA6, STX2, SUSD5, SYDE1, SYNE3, SYNM, SYNPO, SYT1, SYT12, SYT5, TAGLN, TBC1D2, TBX18, TCF4, TEAD2, TENT4A, TENT5B, TFPI2, TGFB1, TGFB1I1, TGFB2, TGFBI, TGM2, THBD, THBS1, THEMIS2, TIAM1, TICAM2, TIGIT, TIMP3, TIMP4, TLR2, TLR4, TM4SF18, TM6SF1, TMEFF1, TMEM121, TMEM132A, TMEM156, TMEM158, TMEM217, TMEM233, TMEM250, TMEM255B, TMEM40, TNC, TNFAIP6, TNFRSF11B, TNFRSF12A, TNFRSF19, TNFRSF6B, TNFRSF9, TNFSF11, TNFSF4, TNS2, TNS3, TNS4, TOGARAM1, TOMM70, TOX2, TP63, TPM2, TPST2, TPX2, TSPAN2, TSPAN4, TTK, TUBA1A, TUBB3, TUBB6, TULP2, TUSC3, TWIST2, TYMS, UBASH3B, UBE2C, UBTD1, UCHL1, USP51, UTP11, UTP25, VAMP5, VASN, VEGFC, VEPH1, VGLL3, VIM, VPS35L, VSNL1, WARS1, WNT10A, WNT11, WNT5A, WNT7A, WNT9A, WWTR1, ZBED2, ZCCHC24, ZEB1, ZEB2, ZNF114, ZNF365, ZNF385D, ZNF467, ZNF486, ZPLD1
